Gene lists read by software from the paper's tables and supplementary files (Rummagene). Names were converted to human gene symbols, whatever the organism studied; row order is not kept.

Genes (654): FIGNL2, ASB4, GRAMD4, COL5A1, MSI2, STAM, DLG3, AUTS2, SHANK2, CORO6, ACYP2, URB1, ENPP3, FGF14, SGO1, ZNF683, KIF14, GRB10, SYNGR1, RUVBL1, MAMLD1, COL4A5, FNDC3B, PLSCR5, FAM114A1, RIPPLY3, GDPD5, SHTN1, PPP4R1, BICD1, SIAE, ATP10A, DMD, ILKAP, TPK1, FRMD3, MAD1L1, DNMBP, LRFN5, FBXO33, RAB5A, CD6, CLIC5, ENTPD6, MYO1D, SCTR, HLCS, SLC37A2, ZPBP, FBXL18, BMP6, PTK2B, RPL36AL, SPIRE1, HNF1B, KCNE3, LURAP1, KLHL32, BFAR, PRDM16, SLC35F3, EFCAB6, TSSK1B, MORC4, ADAMTS3, FAM13A, ZDHHC14, GET4, ARID1B, PHKA1, BMPR2, PPP1R12B, LIPA, GPSM1, NPR2, DENND1B, CREB5, GPRASP1, PAK5, TDRD9, ADAMTS17, ANKRD42, MSI1, ANKRD13C, CD86, CNTRL, LYRM4, MEGF6, PBX4, ARHGAP15, THSD7B, FOXA1, MUC1, CENPI, CRELD2, RAC2, STMN2, GPR107, SFRP1, ANK3, PKP2, WDR86, NOXA1, BTNL9, GAB1, KISS1R, JUP, DIPK2A, SAMD15, TAFA5, IDH3G, ST6GALNAC5, AVEN, PRKCH, DMXL2, GRM8, ARHGEF10L, ZNF618, DAAM1, ABCC6, TLN2, SYBU, OPCML, NKAIN1, GTF2H5, DIAPH2, TNS1, RBP5, FTO, SNX29, COL4A3, FRMD4A, NEDD4L, NEBL, EML6, TMEM181, ABTB2, TMPRSS4, PIK3AP1, REXO4, NFIA, TMEM51, DDR2, DHX35, MGMT, ALK, CRTC1, PTPRT, KDM4A, SLC29A1, OCA2, TBL1XR1, RAI14, TPGS2, ATP10B, ZNF385D, CRTAP, RBFOX1, TRIM37, IGFBP2, TBC1D8, CSMD2, SPTBN1, ABHD16B, MICU3, FBXO42, TP73, MAGED1, KIAA0930, NDC80, NELL1, KAT6A, WNT5A, NINL, RMDN2, WDR38, HDAC4, SMAP1, CPS1, PON1, ASTN2, ITGA2, TAF3, KCNH8, ENOX2, ZRANB3, FGF12, UCP3, GIMAP2, SIRPA, HIBCH, MPDZ, PLIN2, APBA2, ATXN1, CARD10, PHLDB2, CCDC61, MTA3, CRYBG1, MYO16, ADGRL3, TRIM35, CDK19, PTGDS, SLC12A9, TMPRSS3, SEMA4D, KBTBD12, ASB5, CCDC88C, B3GALNT2, DCBLD2, DCC, PEX7, FBXL20, PM20D1, P2RY6, PPM1L, NUTF2, RABGAP1, TENT5C, ZNF469, ANO3, DPP6, ZNF664, CASQ2, ZNRF3, SRPX, KMT2C, CCBE1, IL16, NEK7, FLT1, NCAPD2, DNAJC13, ZBTB43, CALD1, FBXO32, FYN, SEMA5A, OPHN1, BANK1, CUL4A, ITPKB, SH3KBP1, GCNA, KCNB2, WHRN, WDR27, PAFAH2, HERC2, DYNC1I1, NPHS1, SOX5, ASXL3, DOP1B, TRAPPC3L, NSD3, TCHP, MAML2, NOVA2, VAT1L, SHE, LDB2, ARHGEF18, TMLHE, RNF130, AFF2, RBM47, IGSF21, SSC4D, LTBP4, NPFFR2, GRIK5, CADM1, TACC1, ASIC1, RTN4RL2, POLE, GSN, AP3S1, COL17A1, CNTFR, GPC6, ARHGAP23, NUDT4, STRBP, FOXN3, GALNTL5, GRAMD1C, KCNQ1, NECTIN1, AGAP1, ARHGEF3, NHS, GRK3, PDE10A, IFT80, PID1, BAZ1B, DOK5, ZBTB16, GRID1, ATP2B2, ADAM22, ELSPBP1, ABAT, SIPA1L2, TTC3, PVR, RALYL, MAPKAP1, TNRC6A, INPP4B, LDLRAP1, DST, VDR, NKAPL, GPRC5B, B3GNT3, GABRB3, EIF2A, TMC1, PRKCB, DGAT2, STYK1, THSD7A, QTMAN, RNF144A, MYH9, DCTN5, NALCN, RHOBTB1, UBE2E2, IL4R, PBX1, TSHZ2, SMARCA2, ARMC2, GOLIM4, ST3GAL3, TMEM108, MICAL3, LINGO2, WNT11, KYNU, WWOX, AP2A2, MOB3C, CRISPLD2, LRP1B, PDE4D, SH2D2A, RNF38, CFAP61, PLXNB2, EHBP1L1, TTYH2, KIF13B, SLC2A13, FBXW8, DPYSL3, XPNPEP2, NEGR1, ADAMTS7, KCNIP3, NKAIN2, CCDC186, ST3GAL6, FAM222A, NCK2, TMIGD3, CNTNAP2, DTD1, ERG, RIN2, EXOC4, FRMD7, RGR, SHROOM3, MAN2A1, NCOR2, UBXN11, JAKMIP3, SPATA6L, STOX2, PCED1B, TTC7B, DLC1, NR5A2, RYR2, RGSL1, KITLG, KANK4, LEPR, ERICH6B, PLCG2, AQP7, TECTA, COL18A1, SIRT3, NOTCH2, ITPK1, TRAPPC9, IQGAP2, ABI3BP, ATRNL1, CACNA1B, RAB18, CABP1, MAPK15, RPS6KA2, CACNA1I, ZFYVE28, MAN1C1, FER, ISYNA1, PRKG1, PIP5K1B, SPIDR, SLC27A6, ELMO1, MEP1B, VTI1A, IRGQ, LRSAM1, IGF1R, CROCC, SLC38A6, ICA1, KIAA0232, ASPG, COL28A1, RBFOX2, SORT1, PON3, SCN9A, TBC1D19, GNG12, IL12RB1, DRC7, ADCY7, STIM2, ZSCAN25, CFAP77, SPTB, ATG5, EVC, IGF2R, BRD3OS, ANKRD50, EPB41L5, PRDM6, ATP6V1B1, PRKAR1B, CD9, WNT10A, TRABD, HDAC9, EEPD1, CSRNP3, ATP2C2, TLR9, PCNX2, PDE4DIP, PLXNB1, SEL1L2, PTK2, LCA5L, MPP2, GCN1, ASCC2, GSTA1, DIS3L2, R3HDM1, ARHGAP35, RSPH1, KIRREL3, IFT122, ZCCHC24, LAMA1, UTRN, NSMCE4A, DNAH9, DPP10, RGS3, PRKCE, GPC5, CARD19, ZNF70, UBE2W, KIFC3, PCDH19, PAX7, PELI2, FDX1, DLG5, MLXIP, FAM167A, LPIN3, PLCB4, PGBD5, PGPEP1L, PHLPP1, SSC5D, DAB1, PPFIA1, RAP1GDS1, ADCY2, FAM53B, UMAD1, PIBF1, MAF, MSRB2, THAP4, PTPRN2, PPARGC1A, SYNRG, PXN, RAD50, RGS12, PCDH12, WDFY4, ATP1B4, MRTFB, PKHD1, TGM7, PHF2, SLX4IP, CCDC63, LCT, SLC4A8, PHLDB3, GINS4, EFNA5, GATA3, PLG, RAD51B, PLK2, RSPH6A, CDK5RAP2, ITIH5, TMEM248, CPNE5, INTS8, CHSY1, SLC16A8, NUP188, MYO3A, CADM4, CEP295, HSF2BP, BRIP1, GATAD2A, MAPK1IP1L, HNRNPM, SIM2, KIAA1328, SGCD, GHSR, RFTN1, PLXNA4, LRCH1, TMTC4, BCAS1, TRAK1, GTF3C1, MYT1L, SSTR1, BHLHE40, ABCF3, GNG7, POU6F2, SV2A, ANKH, ZBTB4, HSD17B4, GMPS, SLC43A3, EPHA2, MTSS1, WDR44, DDX55, FOXJ1, RAB3GAP1, NFIC, KCNQ2, ARHGEF38, CDH13, FAM135B, SH2B3, CNTNAP5, ACACB, FHAD1, TENM4, PTPRC, CCDC93, SPG11, USP3, PROX1, TEX13B, NAV2, UPK1B, ERC1, RFX8, ARFIP1, SND1, MACROD2, LYPD6B, COL27A1, STPG2, MRPS23, RGL1, KCND3, MAP4K4, SLC25A17, TP53BP2, DENND1A, SLC52A3, LARS2, LARGE1, GRIN2A, LMBR1, LRRK1, IFT74, SLC24A3, RASSF5, CD83, LRCH4, ITGA1, SLC8A3, ACVR2B, ENO4, SLC14A2, FRMD4B, SEC31A, ISM1, INSRR, SLIT1, TOX, PPA1, CTNNAL1, PARN, PANK1, BACH2, KAT5, DUSP8, FBXL17, MYO5B, UNC5C, OPRM1, NGLY1, ZNF71
Column: NIHMS2117496-supplement-Supplementary_Table_S3.csv--genes

Paper: PMC12668269 (part 2 of 2)
